Paper: PMC11785629
Gene lists read by software from the paper's tables and supplementary files (Rummagene). Names were converted to human gene symbols, whatever the organism studied; row order is not kept.

Column: 12328_2024_2042_MOESM1_ESM.pdf-0-ABL1
Genes (39): AGO2, AMER1, ASXL2, ATR, AR, ANKRD11, AURKB, AKT3, BARD1, AXIN1, BCL6, BCL2L1, AKT2, BCOR, AXIN2, ATRX, BCL2L11, ARID5B, APC, BIRC3, BCL2, BABAM1, B2M, BBC3, ARAF, ARID1B, ARID1A, ARID2, BLM, AKT1, AURKA, AXL, ALK, BAP1, ACVR1, ALOX12B, ATM, BCL10, ASXL1

Column: 12328_2024_2042_MOESM1_ESM.pdf-0-BMPR1A
Genes (39): CDKN1A, CD79A, CD276, CDK6, CDK12, CDKN1B, BRCA1, CIC, CARD11, CHEK1, CREBBP, CDK4, CDKN2A, BRD4, CCND3, CCNE1, CASP8, CALR, CCND1, CDC73, BRAF, CD79B, CDH1, CHEK2, CBFB, CDKN2C, CCND2, BTK, CD274, BRIP1, CRKL, CDK8, CDC42, CBL, CEBPA, CARM1, CENPA, CDKN2B, BRCA2

Column: 12328_2024_2042_MOESM1_ESM.pdf-0-CRLF2
Genes (39): CUL3, CSDE1, DOT1L, ERBB2, EGFL7, EPCAM, EED, EIF4E, EGFR, EPHA7, CTNNB1, EIF4A2, EP300, EPHB1, E2F3, DUSP4, DNMT3B, ERBB3, CYLD, EPHA5, DIS3, DNAJB1, CSF1R, ELF3, CYSLTR2, EPAS1, DROSHA, CTLA4, DDR2, CXCR4, DCUN1D1, CTCF, DICER1, EIF1AX, CSF3R, EPHA3, DNMT3A, DAXX, DNMT1

Column: 12328_2024_2042_MOESM1_ESM.pdf-0-ERBB4
Genes (39): GATA2, ERCC4, FGFR3, FGFR1, FLT1, ERCC3, EZH1, ETV6, FOXP1, ERCC2, FLT4, CCNQ, FGFR4, ETV1, FANCC, ERRFI1, FUBP1, FBXW7, ESR1, ERG, FANCA, ERF, FGF4, FOXL2, FYN, FGFR2, FGF19, EZH2, FAT1, TENT5C, FLCN, ERCC5, FGF3, GATA1, FOXO1, FOXA1, FLT3, ABRAXAS1, FH

Column: 12328_2024_2042_MOESM1_ESM.pdf-0-GATA3
Genes (39): GPS2, ID3, IDH1, H3C14, H3C3, IDH2, H1-2, HGF, GNA11, H3C13, HLA-B, H3C6, H3-3B, HOXB13, H3-5, H3C2, GRIN2A, H3C8, GREM1, H3-4, H3C11, H3C10, HNF1A, H3C1, H3C4, HLA-A, H3C12, IGF1, H2BC5, H3C7, GSK3B, HRAS, IFNGR1, ICOSLG, GNAQ, IGF1R, H3-3A, GLI1, GNAS

Column: 12328_2024_2042_MOESM1_ESM.pdf-0-IGF2
Genes (39): INPPL1, KMT2A, INHA, MAP3K1, INSR, KRAS, MAP2K1, IRF4, JAK1, KNSTRN, JUN, IRS1, KIT, IRS2, INHBA, KDM6A, MAP2K2, KLF4, KDM5C, IL7R, IL10, MAP2K4, INPP4A, KEAP1, IKZF1, LMO1, KDM5A, KMT2D, LYN, INPP4B, JAK3, KDR, KMT2B, JAK2, KMT2C, MALT1, IKBKE, LATS2, LATS1

Column: 12328_2024_2042_MOESM1_ESM.pdf-0-MAP3K13
Genes (39): MSI1, NBN, MAX, NEGR1, MYCL, MTOR, MED12, MDM4, MPL, NCOR1, MSI2, MSH2, MUTYH, MST1, MYCN, MAPK1, MEN1, NFE2L2, MYD88, MST1R, MLH1, MDM2, MITF, NF1, MYOD1, MAPK3, MSH3, MAPKAP1, NCOA3, MGA, NF2, MRE11, MEF2B, MDC1, MET, MYC, MCL1, MAP3K14, MSH6

Column: 12328_2024_2042_MOESM1_ESM.pdf-0-NFKBIA
Genes (39): NRAS, PIM1, PDCD1, NTRK3, PAK5, PBRM1, PGR, NSD1, NPM1, NOTCH3, PIK3CB, NUP93, NKX3-1, PIK3CD, NTHL1, PDGFRA, NTRK1, PALB2, PIK3CG, PARP1, PIK3C3, PIK3R2, PRKN, PDPK1, PAX5, NOTCH1, NOTCH4, NTRK2, PIK3R1, NKX2-1, PAK1, NUF2, PIK3C2G, PDCD1LG2, PDGFRB, PIK3R3, NOTCH2, PHOX2B, PIK3CA

Column: 12328_2024_2042_MOESM1_ESM.pdf-0-PLCG2
Genes (39): RAD50, PPP4R2, PRKCI, PTP4A1, PREX2, PPARG, PRDM14, PRDM1, RASA1, RARA, PTEN, POLD1, PLK2, PTCH1, PTPRT, RAC2, RAD51C, POLE, PPP2R1A, RAD51B, PMS1, RAD52, PRKAR1A, PRKD1, RAB35, PMS2, PNRC1, PPM1D, PTPN11, PMAIP1, PPP6C, RAC1, RAD21, RAD54L, RAD51D, PTPRD, PTPRS, RAD51, RAF1

Column: 12328_2024_2042_MOESM1_ESM.pdf-0-RB1
Genes (39): SH2D1A, SDHD, RRAGC, SESN3, SMAD2, SH2B3, RUNX1, RPTOR, REL, RXRA, SDHB, SLX4, SHQ1, RECQL, RECQL4, COP1, SDHAF2, RNF43, RET, RRAS, RPS6KB2, SHOC2, SDHA, RHOA, RIT1, ROS1, RICTOR, RHEB, RPS6KA4, RRAS2, RTEL1, SDHC, SESN1, RYBP, RBM10, SF3B1, SESN2, SETD2, KMT5A

Column: 12328_2024_2042_MOESM1_ESM.pdf-0-SMAD3
Genes (39): SMAD4, SOCS1, TGFBR2, TGFBR1, TERT, ELOC, TAP2, SMYD3, TMEM127, TET1, SOS1, TCF3, SMARCD1, SYK, SRSF2, SUZ12, SPEN, TBX3, SRC, TEK, SMO, SMARCB1, STAT5B, SOX9, SPOP, TAP1, WHR1, TET2, STK40, SPRED1, STK11, STAT5A, SOX17, SUFU, STAG2, STAT3, SOX2, SMARCA4, TCF7L2

Column: 12328_2024_2042_MOESM1_ESM.pdf-0-TMPRSS2
Genes (26): XIAP, TNFRSF14, VTCN1, TOP1, VEGFA, TP53, U2AF1, TSHR, TSC2, WWTR1, UPF1, XRCC2, WT1, ZFHX3, VHL, YAP1, TNFAIP3, NSD2, YES1, TP53BP1, TRAF2, NSD3, TP63, XPO1, TSC1, TRAF7
